Paper: PMC9132479
Source: Rummagene, which extracts columns of genes from supplementary tables. Genes are given as human symbols even where the study used another organism, and not in the table's order.

Column: fgene-13-814777.nxml--Gene_symbol
Caption: to overall survival in HNSCC from the brown module based on Kaplan-Meier plotter database **Table 3**  The overall survival in HNSCC from brown module based on Kaplan-Meier plotter databasePLPP4PDGFRBCALUADAMTS14COL5A3KCNE4LOXL1CLEC11APODNBGNAEBP1COL1A2LAMA4LOXL2LRRC15THY1SPON2COL1A1NID2AC134312.5
Genes (10): PIK3CA, PLOD2, P3H2, GNB4, FGF4, DVL3, COL14A1, COL22A1, FGF19, FGF3
